Paper: PMC8633425
Source: Rummagene, which extracts columns of genes from supplementary tables. Genes are given as human symbols even where the study used another organism, and not in the table's order.

Column: fcab269_supplementary_data.docx-1-SLC44A1
Caption: met the inclusion criteria for PPMI (http://www.ppmi-info.org/study-design/, Last accessed, February 2021) described in the **Supplementary material**  Click here for additional data file
Genes (21): MED12L FBRSL1 ASXL3 BIN3 SLC44A1 UBAP2 SPPL2B KCNS3 GALC ADRA2A GCH1 HIP1R MEX3C MCCC1 PAM MBNL2 IP6K2 SNCA CLCN3 GBF1 CHRNB1

Column: fcab269_supplementary_data.docx-2-Nearest_Genes
Caption: met the inclusion criteria for PPMI (http://www.ppmi-info.org/study-design/, Last accessed, February 2021) described in the **Supplementary material**  Click here for additional data file
Genes (22): GCH1 CHRNB1 SETD1A GALC IP6K2 RIMS1 MEX3C SLC44A1 GBF1 RPS12 C5orf24 FBRSL1 BIN3 SNCA CLCN3 RETREG3 MBNL2 NOD2 ADRA2A BST1 UBAP2 ITPKB
